Paper: PMC7239659
Gene lists read by software from the paper's tables and supplementary files (Rummagene). Names were converted to human gene symbols, whatever the organism studied; row order is not kept.

Column: elife-56325-supp3.docx-0-SWR1_C_2
Caption: routes to achieve what must be assumed as an important functional specification (Figure 4F, **Supplementary file 3**)  Comparison of the known subunits of SWR1- and NuA4-type complexes between D. melanogaster, S. cerevisiae and H. sapiens.Subunit composition of the yeast SWR1 and NuA4 were obtained from the manually-curated SGD database (https://www.yeastgenome.org) (CPX-2122 and CPX3155). For the human complexes, we refer to the EP400 complex subunits described in Dalvai et al., 2015 and to the SRCAP subunits described in Feng et al., 2018
Genes (7): DMAP1 RUVBL1 RUVBL2 SRCAP VPS72 YEATS4 ZNHIT1

Column: elife-56325-supp3.docx-1-NuA4_C
Genes (9): BRD8 DMAP1 ING3 KAT5 MORF4L1 MRGBP VPS72 XBP1 YEATS4

Column: elife-56325-supp3.docx-1-NuA4_C_2
Genes (14): BRD8 DMAP1 EP400 EPC1 ING3 KAT5 MEAF6 MORF4L1 MRGBP RUVBL1 RUVBL2 TRRAP VPS72 YEATS4
